Paper: PMC7239950
Gene lists read by software from the paper's tables and supplementary files (Rummagene). Names were converted to human gene symbols, whatever the organism studied; row order is not kept.

Column: 41467_2020_16399_MOESM5_ESM.xlsx-GEMINI_Vulnerabilities-Variant_Identifying_Information
Caption: polymorphisms in 1278 cell-essential genes, representing a compendium of potential GEMINI vulnerabilities (Supplementary Data **3**)  Supplementary Data 3
Genes (1276): AAMP AARS1 AARS2 AASDHPPT AATF ABCF1 ABHD11 ABT1 ACIN1 ACO2 ACTB ACTL6A ACTR10 ACTR1A ACTR2 ACTR8 ADAT3 ADRM1 ADSL AFG2B AFG3L2 AHCTF1 AHCY AIRIM ALDOA ALG1 ALG2 ALYREF ANAPC1 ANAPC10 ANAPC11 ANAPC13 ANAPC15 ANAPC2 ANAPC4 ANAPC5 ANKLE2 ANKRD11 ANLN AP2M1 AP2S1 AQR ARCN1 ARF4 ARIH1 ARL2 ARMC7 ARPC3 ATF4 ATL2 ATP2A2 ATP5F1A ATP5F1B ATP5F1E ATP5MF ATP5PB ATP6V0B ATP6V1A ATP6V1B2 ATP6V1C1 ATP6V1D ATP6V1E1 ATP6V1F ATP6V1H ATRIP AURKA AURKAIP1 AURKB BANP BCLAF1 BCS1L BDP1 BMS1 BORA BRAT1 BRD8 BRF1 BRF2 BRIX1 BUB3 BUD13 BUD31 BYSL C19orf53 C1D C1QBP C9orf78 CAMLG CAP1 CCAR1 CCDC174 CCDC59 CCDC86 CCNA2 CCNH CCNK CCNL1 CCT2 CCT3 CCT4 CCT5 CCT6A CCT7 CCT8 CD2BP2 CDAN1 CDC123 CDC16 CDC20 CDC27 CDC37 CDC40 CDC42 CDC45 CDC5L CDC6 CDC7 CDCA5 CDCA8 CDIPT CDK1 CDK2 CDK7 CDK9 CDT1 CEBPZ CENATAC CENPA CENPC CENPE CENPK CENPN CENPT CENPW CEP192 CEP55 CEP85 CFDP1 CFL1 CHAF1A CHAF1B CHD4 CHEK1 CHERP CHMP1A CHMP2A CHMP6 CHMP7 CHORDC1 CHTF8 CIAO3 CIAPIN1 CINP CKAP5 CLASRP CLNS1A CMPK1 CMTR1 CNOT1 COASY COG1 COG3 COG4 COG8 COPA COPE COPG1 COPS2 COPS3 COPS5 COPZ1 COQ2 COQ4 COX11 COX15 COX17 COX7C CPSF1 CPSF3 CPSF4 CPSF6 CRLS1 CRNKL1 CSE1L CSNK2B CSTF1 CSTF3 CTPS1 CTR9 CTU2 CUL1 CUL2 CUL3 CWC22 CWF19L2 CXXC1 CYC1 CYCS DAD1 DAP3 DARS1 DBR1 DCLRE1B DCTN1 DCTN2 DCTN3 DCTN4 DCTN5 DCTN6 DDB1 DDOST DDX1 DDX11 DDX18 DDX19A DDX20 DDX21 DDX23 DDX24 DDX27 DDX41 DDX42 DDX46 DDX49 DDX51 DDX52 DDX54 DDX55 DDX56 DDX59 DDX6 DHDDS DHFR DHODH DHPS DHX15 DHX16 DHX33 DHX36 DHX37 DHX8 DHX9 DIDO1 DIMT1 DIS3 DMAP1 DNAJA3 DNAJC11 DNAJC17 DNAJC8 DNAJC9 DNLZ DNM1L DNTTIP2 DOHH DONSON DPAGT1 DPH1 DPH3 DR1 DTL DTYMK DUT DYNC1H1 DYNLL1 DYNLRB1 E4F1 EARS2 EBNA1BP2 ECD ECT2 EDC4 EEF1A1 EEF1B2 EEF1G EEF2 EEFSEC EFTUD2 EIF1 EIF1AD EIF2B1 EIF2B2 EIF2B3 EIF2B4 EIF2B5 EIF2S1 EIF2S2 EIF3A EIF3B EIF3D EIF3F EIF3G EIF3H EIF3I EIF3L EIF3M EIF4A1 EIF4A3 EIF4B EIF4E EIF4G1 EIF4G2 EIF5A EIF6 ELAC2 ELP1 ELP2 ELP3 ELP5 ELP6 EMC1 EMC3 EPRS1 ERAL1 ESF1 ESPL1 ESS2 EWSR1 EXOC1 EXOC3 EXOC4 EXOC5 EXOC7 EXOSC1 EXOSC10 EXOSC2 EXOSC3 EXOSC5 EXOSC6 EXOSC7 EXOSC8 EXOSC9 FAF2 FAM32A FARSA FARSB FASTKD5 FAU FBL FBXO5 FDPS FDXR FIP1L1 FNBP4 FTSJ3 FXN GABPA GAK GAPDH GAR1 GBF1 GEMIN4 GEMIN5 GEMIN6 GET1 GFM1 GGPS1 GINS1 GINS2 GINS3 GINS4 GLE1 GLRX3 GLRX5 GMPPB GMPS GNL2 GNL3 GOSR2 GPN1 GPN2 GPS1 GRPEL1 GRSF1 GRWD1 GSPT1 GTF2A1 GTF2B GTF2E1 GTF2F2 GTF2H1 GTF2H3 GTF2H4 GTF3A GTF3C1 GTF3C2 GTF3C4 GTF3C5 GTF3C6 GTPBP4 GUK1 H3-3A HARS1 HARS2 HAUS1 HAUS3 HAUS4 HAUS5 HAUS8 HDAC3 HEATR1 HECTD1 HGS HINFP HJURP HMGB1 HMGCR HMGCS1 HNRNPC HNRNPH1 HNRNPK HNRNPL HNRNPM HNRNPU HSF1 HSPA14 HSPA9 HSPD1 HUS1 HYOU1 HYPK IARS1 IARS2 IK ILF3 IMP3 IMP4 INCENP ING3 INO80 INTS1 INTS10 INTS12 INTS15 INTS2 INTS3 INTS4 INTS7 INTS8 IPO11 IPO13 IPO7 ISCU ISG20L2 JMJD6 KANSL1 KANSL2 KANSL3 KARS1 KAT8 KATNB1 KCTD10 KDM2A KIF11 KIF18A KIF18B KIF20A KIF23 KIN KPNB1 KRAS KRI1 KRR1 KTI12 LAMTOR2 LAMTOR4 LARS1 LARS2 LENG8 LETM1 LONP1 LRPPRC LRR1 LSG1 LSM11 LSM12 LSM2 LSM4 LSM5 LSM7 LTV1 LUC7L3 LYRM4 MAD2L1 MAD2L2 MAK16 MASTL MAT2A MAU2 MBTPS1 MCL1 MCM2 MCM3 MCM3AP MCM4 MCM5 MCM6 MCM7 MCMBP MCRS1 MDN1 MED1 MED17 MED19 MED20 MED21 MED22 MED28 MED4 MED8 MEPCE METAP1 METAP2 METTL1 METTL14 METTL17 METTL3 MFAP1 MFN2 MIOS MIPEP MIS12 MIS18BP1 MLST8 MMS19 MNAT1 MPHOSPH10 MRGBP MRPL10 MRPL12 MRPL14 MRPL15 MRPL16 MRPL17 MRPL18 MRPL19 MRPL2 MRPL20 MRPL21 MRPL23 MRPL27 MRPL28 MRPL3 MRPL32 MRPL33 MRPL34 MRPL35 MRPL39 MRPL4 MRPL40 MRPL41 MRPL43 MRPL45 MRPL50 MRPL53 MRPL54 MRPL55 MRPL9 MRPS10 MRPS11 MRPS12 MRPS16 MRPS18B MRPS21 MRPS24 MRPS26 MRPS27 MRPS31 MRPS34 MRPS35 MRPS5 MRPS7 MRPS9 MRTO4 MSTO1 MTBP MTG2 MTOR MTPAP MTREX MVD MVK MYBBP1A MYBL2 NAA20 NAA25 NAA35 NAA50 NACA NAE1 NAF1 NAPA NARS1 NASP NAT10 NBAS NCAPD2 NCAPD3 NCAPG NCAPG2 NCAPH NCAPH2 NCBP1 NCBP2 NDC80 NDOR1 NDUFA8 NDUFAB1 NDUFB10 NDUFB7 NDUFS2 NDUFS5 NDUFS8 NEDD1 NELFA NELFB NELFCD NFS1 NHLRC2 NIP7 NLE1 NMD3 NMT1 NOB1 NOC2L NOC3L NOC4L NOL10 NOL11 NOL6 NOL7 NOL8 NOL9 NOLC1 NOM1 NOP10 NOP14 NOP16 NOP2 NOP56 NOP58 NOP9 NOPCHAP1 NPAT NPIPA1 NPLOC4 NRDE2 NRF1 NSA2 NSF NSL1 NSMCE1 NSMCE2 NSUN4 NUBP1 NUBP2 NUCLEOLIN NUDCD3 NUDT4 NUF2 NUP107 NUP133 NUP153 NUP155 NUP160 NUP205 NUP214 NUP43 NUP54 NUP85 NUP88 NUP93 NUP98 NUS1 NVL NXF1 OGDH OIP5 OPA1 ORC3 ORC4 ORC5 ORC6 OSGEP PABPC1 PAF1 PAFAH1B1 PAICS PAK1IP1 PAM16 PARS2 PAXBP1 PCBP1 PCF11 PCID2 PCNA PCYT1A PDCD11 PDCD2 PDCD7 PELO PELP1 PES1 PFDN1 PFN1 PGD PGS1 PHB2 PHF12 PI4KA PIK3C3 PKM PKMYT1 PLK1 PLK4 PMPCA PMPCB PMVK PNKP PNN PNO1 PNPT1 POGZ POLA2 POLD2 POLD3 POLG2 POLR1A POLR1B POLR1C POLR1E POLR1F POLR1H POLR2A POLR2B POLR2C POLR2D POLR2E POLR2F POLR2H POLR2I POLR2J POLR2L POLR3A POLR3B POLR3D POLR3E POLR3H POLR3K POLRMT POP1 POP4 POP5 POP7 PPA1 PPA2 PPAT PPIA PPIE PPIH PPP1CA PPP1CB PPP1R10 PPP1R11 PPP1R12A PPP1R15B PPP1R2 PPP1R7 PPP1R8 PPP2CA PPP4C PPP4R2 PPRC1 PPWD1 PRC1 PRDM10 PREB PRELID1 PRIM1 PRKRIP1 PRMT1 PRMT5 PRPF19 PRPF3 PRPF31 PRPF38A PRPF38B PRPF4 PRPF40A PRPF6 PRPF8 PSMA1 PSMA6 PSMA7 PSMB1 PSMB2 PSMB3 PSMB4 PSMB5 PSMB6 PSMB7 PSMC2 PSMC3 PSMC4 PSMC5 PSMD1 PSMD12 PSMD13 PSMD2 PSMD3 PSMD4 PSMD6 PSMG1 PSMG2 PSMG3 PSMG4 PTBP1 PTCD3 PTMA PTPMT1 PTPN11 PTPN23 PWP1 PWP2 PYROXD1 QRSL1 RABGGTA RABGGTB RACGAP1 RAD17 RAD51 RAD51C RAD51D RAD9A RAE1 RAN RANGAP1 RARS1 RARS2 RBBP4 RBBP5 RBBP6 RBBP8 RBM14 RBM17 RBM19 RBM22 RBM25 RBM28 RBM39 RBM48 RBM8A RCC1 RCOR1 REV3L RFC2 RFC3 RFC4 RFC5 RFT1 RGP1 RICTOR RINT1 RIOK1 RIOK2 RNASEH2C RNF168 RNF20 RNF4 RNF40 RNF8 RNGTT RNMT RNPC3 ROMO1 RPA1 RPA2 RPA3 RPAIN RPAP1 RPAP3 RPE RPF1 RPF2 RPL10A RPL11 RPL12 RPL13 RPL14 RPL15 RPL18A RPL19 RPL23 RPL23A RPL24 RPL26 RPL27A RPL3 RPL30 RPL31 RPL32 RPL36 RPL36AL RPL37A RPL4 RPL7A RPL7L1 RPL8 RPL9 RPLP0 RPN1 RPN2 RPP21 RPP30 RPP40 RPRD1B RPS11 RPS12 RPS13 RPS14 RPS15 RPS16 RPS18 RPS19 RPS19BP1 RPS2 RPS20 RPS21 RPS23 RPS24 RPS25 RPS27 RPS28 RPS29 RPS3 RPS3A RPS5 RPS6 RPSA RPTOR RPUSD4 RRM1 RRM2 RRN3 RRP1 RRP12 RRP15 RRP7A RRS1 RSL1D1 RSL24D1 RSRC2 RTCB RTF1 RTF2 RTTN RUMY2 RUVBL1 RUVBL2 SACM1L SAE1 SAMM50 SAP130 SAP18 SAP30BP SART1 SART3 SASS6 SBNO1 SCAP SCD SCFD1 SDAD1 SEC13 SEC16A SEC61A1 SEC61G SEC63 SEH1L SENP6 SEPSECS SETD1A SF1 SF3A1 SF3A2 SF3A3 SF3B1 SF3B2 SF3B3 SF3B4 SFSWAP SHQ1 SIN3A SINHCAF SKA1 SKA3 SKIC8 SLBP SLC25A26 SLC25A3 SLC35B1 SLC39A7 SLC7A5 SLC7A6OS SMC2 SMC3 SMC4 SMC5 SMC6 SMG1 SMG5 SMG6 SMG7 SMNDC1 SMU1 SNAP23 SNAPC1 SNAPC2 SNAPC3 SNAPC4 SNF8 SNIP1 SNRNP200 SNRNP25 SNRNP27 SNRNP35 SNRNP40 SNRNP48 SNRNP70 SNRPA1 SNRPC SNRPD2 SNRPD3 SNRPF SNUPN SNW1 SOD2 SON SPC24 SPC25 SPCS2 SPCS3 SPDL1 SPRTN SPTLC1 SRBD1 SRCAP SRFBP1 SRP14 SRP72 SRPRB SRRM1 SRRM2 SRRT SRSF2 SSBP3 SSRP1 SSU72 STIL STRAP STRIP1 SUGP1 SUGT1 SUPT16H SUPT5H SUPT6H SUPV3L1 SURF6 SYF2 SYMPK TACC3 TADA2A TAF10 TAF1B TAF1C TAF1D TAF2 TAF6 TAF8 TAMM41 TANGO6 TARS1 TARS2 TBCA TBCC TBCD TBCE TBL3 TBP TCERG1 TCP1 TELO2 TEN1 TERF2 TEX10 TFAM TFB2M TFIP11 TFRC TGS1 THG1L THOC1 THOC3 THOC5 THOC7 TIMELESS TIMM13 TIMM22 TIMM44 TIPRL TKT TMA16 TMED2 TMEM258 TNPO3 TOE1 TOMM20 TOMM40 TONSL TOP2A TOP3A TOPBP1 TP53RK TPI1 TPR TPT1 TPX2 TRAIP TRAPPC11 TRAPPC4 TRAPPC8 TRMT5 TRNT1 TRPM7 TRRAP TSEN2 TSEN34 TSEN54 TSFM TSG101 TSLIG3B TSR1 TTC1 TTC27 TTC4 TTF2 TTI1 TTI2 TTK TUBA1B TUBA1C TUBB TUBE1 TUBG1 TUBGCP2 TUBGCP3 TUBGCP4 TUBGCP5 TUBGCP6 TXN TXNL4A TXNRD1 U2AF2 U2SURP UBA2 UBA3 UBA52 UBAP1 UBE2I UBE2M UBE2N UBTF UFL1 UMPS UNC45A UNC50 UPF1 UPF2 UQCRB UQCRC1 UQCRC2 UQCRFS1 UQCRH UQCRQ URB1 URB2 URI1 UROD USP10 USP36 USP39 USP5 USP7 USP8 USPL1 UTP15 UTP18 UTP20 UTP23 UTP25 UTP3 UXS1 VARS1 VARS2 VCP VEZT VIRMA VMA12 VMA22 VPS13D VPS18 VPS25 VPS28 VPS37A VPS41 VPS51 VPS72 VRK1 WARS1 WBP11 WDHD1 WDR1 WDR12 WDR18 WDR24 WDR3 WDR33 WDR4 WDR43 WDR46 WDR5 WDR55 WDR70 WDR73 WDR74 WDR75 WDR77 WDR82 WEE1 WNK1 WTAP XAB2 XPO1 XPO5 XRCC3 XRCC5 XRCC6 XRN2 YAE1 YARS1 YARS2 YBX1 YEATS2 YEATS4 YJU2 YJU2B YTHDC1 YY1 ZBTB11 ZBTB17 ZBTB35 ZC3H18 ZC3H8 ZCCHC9 ZFC3H1 ZMAT5 ZMYND8 ZNF207 ZNF236 ZNF335 ZNF574 ZNF830 ZNG1E ZNHIT3 ZNHIT6 ZWINT

Column: 41467_2020_16399_MOESM5_ESM.xlsx-GEMINI_Vulnerabilities-Unnamed_48
Caption: polymorphisms in 1278 cell-essential genes, representing a compendium of potential GEMINI vulnerabilities (Supplementary Data **3**)  Supplementary Data 3
Genes (1267): AAMP AARS1 AARS2 AASDHPPT ABCF1 ABHD11 ABT1 ACIN1 ACO2 ACTB ACTL6A ACTR10 ACTR1A ACTR2 ACTR8 ADAT3 ADRM1 ADSL AFG2B AFG3L2 AHCTF1 AHCY AIRIM ALDOA ALG1 ALG2 ALYREF ANAPC1 ANAPC10 ANAPC11 ANAPC13 ANAPC15 ANAPC2 ANAPC4 ANAPC5 ANKLE2 ANKRD11 ANLN AP2M1 AP2S1 AQR ARCN1 ARF4 ARIH1 ARL2 ARMC7 ARPC3 ATF4 ATL2 ATP2A2 ATP5F1A ATP5F1B ATP5F1E ATP5MF ATP5PB ATP6V0B ATP6V1A ATP6V1B2 ATP6V1C1 ATP6V1D ATP6V1E1 ATP6V1F ATP6V1H ATRIP AURKA AURKAIP1 AURKB BANP BCLAF1 BCS1L BDP1 BMS1 BORA BRAT1 BRD8 BRF1 BRF2 BRIX1 BUB3 BUD13 BUD31 BYSL C19orf53 C1D C1QBP C9orf78 CAMLG CAP1 CCAR1 CCDC174 CCDC59 CCDC86 CCNA2 CCNH CCNK CCNL1 CCT2 CCT3 CCT4 CCT5 CCT6A CCT7 CCT8 CD2BP2 CDAN1 CDC123 CDC16 CDC20 CDC27 CDC37 CDC40 CDC42 CDC45 CDC5L CDC6 CDC7 CDCA5 CDCA8 CDIPT CDK1 CDK2 CDK7 CDK9 CDT1 CEBPZ CENATAC CENPA CENPC CENPE CENPK CENPN CENPT CENPW CEP192 CEP55 CEP85 CFDP1 CFL1 CHAF1A CHAF1B CHD4 CHEK1 CHERP CHMP1A CHMP2A CHMP6 CHMP7 CHORDC1 CHTF8 CIAO3 CIAPIN1 CINP CKAP5 CLASRP CLNS1A CMPK1 CMTR1 CNOT1 COASY COG1 COG3 COG4 COG8 COPA COPE COPG1 COPS2 COPS3 COPS5 COPZ1 COQ2 COQ4 COX11 COX15 COX17 COX7C CPSF1 CPSF3 CPSF4 CPSF6 CRLS1 CRNKL1 CSE1L CSNK2B CSTF1 CSTF3 CTPS1 CTR9 CTU2 CUL1 CUL2 CUL3 CWC22 CWF19L2 CXXC1 CYC1 CYCS DAD1 DAP3 DARS1 DBR1 DCLRE1B DCTN1 DCTN2 DCTN3 DCTN4 DCTN5 DCTN6 DDB1 DDOST DDX1 DDX11 DDX18 DDX19A DDX20 DDX21 DDX23 DDX24 DDX27 DDX41 DDX42 DDX46 DDX49 DDX51 DDX54 DDX55 DDX56 DDX59 DDX6 DHDDS DHFR DHODH DHPS DHX15 DHX16 DHX33 DHX36 DHX37 DHX8 DHX9 DIDO1 DIMT1 DIS3 DMAP1 DNAJA3 DNAJC11 DNAJC17 DNAJC8 DNAJC9 DNLZ DNM1L DNTTIP2 DOHH DONSON DPAGT1 DPH1 DPH3 DR1 DTL DTYMK DUT DYNC1H1 DYNLL1 DYNLRB1 E4F1 EARS2 EBNA1BP2 ECD ECT2 EDC4 EEF1A1 EEF1B2 EEF1G EEF2 EEFSEC EFTUD2 EIF1 EIF1AD EIF2B1 EIF2B2 EIF2B3 EIF2B4 EIF2B5 EIF2S1 EIF2S2 EIF3A EIF3B EIF3D EIF3F EIF3G EIF3H EIF3I EIF3L EIF3M EIF4A1 EIF4A3 EIF4B EIF4E EIF4G1 EIF4G2 EIF5A EIF6 ELAC2 ELP1 ELP2 ELP3 ELP5 ELP6 EMC1 EMC3 EPRS1 ERAL1 ESF1 ESPL1 ESS2 EWSR1 EXOC1 EXOC3 EXOC4 EXOC5 EXOC7 EXOSC1 EXOSC10 EXOSC2 EXOSC3 EXOSC5 EXOSC6 EXOSC7 EXOSC8 EXOSC9 FAF2 FAM32A FARSA FARSB FASTKD5 FAU FBL FBXO5 FDPS FDXR FIP1L1 FNBP4 FTSJ3 FXN GABPA GAK GAPDH GAR1 GARS1 GBF1 GEMIN4 GEMIN5 GEMIN6 GET1 GFM1 GGPS1 GINS1 GINS2 GINS3 GINS4 GLE1 GLRX3 GLRX5 GMPPB GMPS GNL2 GNL3 GOSR2 GPN1 GPN2 GPS1 GRPEL1 GRSF1 GRWD1 GSPT1 GTF2A1 GTF2B GTF2E1 GTF2F2 GTF2H1 GTF2H3 GTF2H4 GTF3A GTF3C1 GTF3C2 GTF3C4 GTF3C5 GTF3C6 GTPBP4 GUK1 H3-3A HARS1 HARS2 HAUS1 HAUS3 HAUS4 HAUS5 HAUS8 HDAC3 HEATR1 HECTD1 HGS HINFP HJURP HMGB1 HMGCR HMGCS1 HNRNPC HNRNPH1 HNRNPK HNRNPL HNRNPM HNRNPU HSF1 HSPA14 HSPA9 HSPD1 HUS1 HYOU1 HYPK IARS1 IARS2 IK ILF3 IMP3 IMP4 INCENP ING3 INO80 INTS1 INTS10 INTS12 INTS15 INTS2 INTS3 INTS4 INTS7 INTS8 IPO11 IPO13 IPO7 ISCU ISG20L2 JMJD6 KANSL1 KANSL2 KANSL3 KARS1 KAT8 KATNB1 KCTD10 KDM2A KIF11 KIF18A KIF18B KIF20A KIF23 KIN KPNB1 KRAS KRI1 KRR1 KTI12 LAMTOR2 LAMTOR4 LARS1 LARS2 LENG8 LETM1 LONP1 LRPPRC LRR1 LSG1 LSM11 LSM12 LSM2 LSM4 LSM5 LSM7 LTV1 LUC7L3 LYRM4 MAD2L1 MAD2L2 MAK16 MASTL MAT2A MAU2 MBTPS1 MCL1 MCM2 MCM3 MCM3AP MCM4 MCM5 MCM6 MCM7 MCMBP MCRS1 MDN1 MED1 MED17 MED19 MED20 MED21 MED22 MED28 MED4 MED8 MEPCE METAP1 METAP2 METTL1 METTL14 METTL17 METTL3 MFAP1 MFN2 MIOS MIPEP MIS12 MIS18BP1 MLST8 MMS19 MNAT1 MPHOSPH10 MRGBP MRPL10 MRPL12 MRPL14 MRPL15 MRPL16 MRPL17 MRPL18 MRPL19 MRPL2 MRPL20 MRPL21 MRPL23 MRPL27 MRPL28 MRPL3 MRPL32 MRPL33 MRPL34 MRPL35 MRPL39 MRPL4 MRPL40 MRPL41 MRPL43 MRPL50 MRPL53 MRPL54 MRPL55 MRPL9 MRPS10 MRPS11 MRPS12 MRPS16 MRPS18B MRPS24 MRPS26 MRPS27 MRPS31 MRPS34 MRPS35 MRPS5 MRPS7 MRPS9 MRTO4 MSTO1 MTBP MTG2 MTOR MTPAP MTREX MVD MVK MYBBP1A MYBL2 NAA20 NAA25 NAA35 NAA50 NACA NAE1 NAF1 NAPA NARS1 NASP NAT10 NBAS NCAPD2 NCAPD3 NCAPG NCAPG2 NCAPH NCAPH2 NCBP1 NCBP2 NDC80 NDOR1 NDUFA8 NDUFAB1 NDUFB10 NDUFB7 NDUFS2 NDUFS5 NDUFS8 NEDD1 NELFA NELFB NELFCD NFS1 NHLRC2 NIP7 NLE1 NMD3 NMT1 NOB1 NOC2L NOC3L NOC4L NOL10 NOL11 NOL6 NOL7 NOL8 NOL9 NOLC1 NOM1 NOP10 NOP14 NOP16 NOP2 NOP56 NOP58 NOP9 NOPCHAP1 NPAT NPIPA1 NPLOC4 NRDE2 NRF1 NSA2 NSF NSL1 NSMCE1 NSMCE2 NSUN4 NUBP1 NUBP2 NUCLEOLIN NUDCD3 NUDT4 NUF2 NUP107 NUP133 NUP153 NUP155 NUP160 NUP205 NUP214 NUP43 NUP54 NUP85 NUP88 NUP93 NUP98 NUS1 NVL NXF1 OGDH OIP5 OPA1 ORC3 ORC4 ORC5 ORC6 OSGEP PABPC1 PAF1 PAFAH1B1 PAICS PAK1IP1 PAM16 PARS2 PAXBP1 PCBP1 PCF11 PCID2 PCNA PCYT1A PDCD11 PDCD2 PDCD7 PELO PELP1 PES1 PFDN1 PFN1 PGD PGS1 PHB2 PHF12 PI4KA PIK3C3 PKM PKMYT1 PLK1 PLK4 PMPCA PMPCB PMVK PNKP PNN PNO1 PNPT1 POGZ POLA2 POLD2 POLD3 POLG2 POLR1A POLR1B POLR1C POLR1E POLR1F POLR1H POLR2A POLR2B POLR2C POLR2D POLR2E POLR2F POLR2H POLR2I POLR2J POLR2L POLR3A POLR3B POLR3D POLR3E POLR3H POLR3K POLRMT POP1 POP4 POP5 POP7 PPA1 PPA2 PPAT PPIA PPIE PPIH PPP1CA PPP1CB PPP1R10 PPP1R11 PPP1R12A PPP1R15B PPP1R2 PPP1R7 PPP1R8 PPP2CA PPP4C PPP4R2 PPRC1 PPWD1 PRC1 PRDM10 PREB PRELID1 PRIM1 PRKRIP1 PRMT1 PRMT5 PRPF19 PRPF3 PRPF31 PRPF38A PRPF38B PRPF4 PRPF40A PRPF6 PRPF8 PSMA1 PSMA6 PSMA7 PSMB1 PSMB2 PSMB4 PSMB5 PSMB6 PSMB7 PSMC2 PSMC3 PSMC4 PSMC5 PSMD1 PSMD12 PSMD13 PSMD2 PSMD3 PSMD4 PSMD6 PSMG1 PSMG2 PSMG3 PSMG4 PTBP1 PTCD3 PTMA PTPMT1 PTPN11 PTPN23 PWP1 PWP2 PYROXD1 QARS1 QRSL1 RABGGTA RABGGTB RACGAP1 RAD17 RAD51 RAD51C RAD51D RAD9A RAE1 RAN RANGAP1 RARS1 RARS2 RBBP4 RBBP5 RBBP6 RBBP8 RBM14 RBM17 RBM19 RBM22 RBM25 RBM28 RBM39 RBM48 RCC1 RCOR1 REV3L RFC2 RFC3 RFC4 RFC5 RFT1 RGP1 RICTOR RINT1 RIOK1 RIOK2 RNASEH2C RNF168 RNF20 RNF4 RNF40 RNF8 RNGTT RNMT RNPC3 ROMO1 RPA1 RPA2 RPA3 RPAIN RPAP1 RPAP3 RPE RPF1 RPF2 RPL10A RPL11 RPL12 RPL13 RPL14 RPL15 RPL18A RPL19 RPL23 RPL23A RPL24 RPL26 RPL27A RPL3 RPL30 RPL31 RPL32 RPL36 RPL36AL RPL37A RPL4 RPL7A RPL7L1 RPL8 RPL9 RPLP0 RPN1 RPN2 RPP21 RPP30 RPP40 RPRD1B RPS11 RPS12 RPS13 RPS14 RPS15 RPS16 RPS18 RPS19 RPS19BP1 RPS2 RPS20 RPS21 RPS23 RPS24 RPS25 RPS27 RPS28 RPS29 RPS3 RPS3A RPS5 RPS6 RPSA RPTOR RPUSD4 RRM1 RRM2 RRN3 RRP1 RRP12 RRP15 RRP7A RRS1 RSL1D1 RSL24D1 RSRC2 RTCB RTF1 RTF2 RTTN RUMY2 RUVBL1 RUVBL2 SACM1L SAE1 SAMM50 SAP130 SAP18 SAP30BP SART1 SART3 SASS6 SBNO1 SCAP SCD SCFD1 SDAD1 SEC13 SEC16A SEC61A1 SEC61G SEC63 SEH1L SENP6 SEPSECS SETD1A SF1 SF3A1 SF3A2 SF3A3 SF3B1 SF3B2 SF3B3 SF3B4 SFSWAP SHQ1 SIN3A SINHCAF SKA1 SKA3 SKIC8 SLBP SLC25A26 SLC25A3 SLC35B1 SLC39A7 SLC7A5 SLC7A6OS SMC2 SMC3 SMC4 SMC5 SMC6 SMG1 SMG5 SMG6 SMG7 SMNDC1 SMU1 SNAP23 SNAPC1 SNAPC2 SNAPC3 SNAPC4 SNF8 SNIP1 SNRNP200 SNRNP25 SNRNP27 SNRNP35 SNRNP40 SNRNP48 SNRNP70 SNRPA1 SNRPC SNRPD2 SNRPD3 SNRPF SNUPN SNW1 SON SPC24 SPC25 SPCS2 SPCS3 SPDL1 SPRTN SPTLC1 SRBD1 SRCAP SRFBP1 SRP14 SRP72 SRPRB SRRM1 SRRM2 SRRT SRSF2 SSBP3 SSRP1 SSU72 STIL STRAP STRIP1 SUGP1 SUGT1 SUPT16H SUPT5H SUPT6H SUPV3L1 SURF6 SYF2 SYMPK TACC3 TAF10 TAF1B TAF1C TAF1D TAF2 TAF6 TAF8 TAMM41 TANGO6 TARS1 TARS2 TBCA TBCC TBCD TBL3 TBP TCERG1 TCP1 TELO2 TEN1 TERF2 TEX10 TFAM TFB2M TFIP11 TFRC TGS1 THG1L THOC1 THOC3 THOC5 THOC7 TIMELESS TIMM13 TIMM22 TIMM44 TIPRL TKT TMA16 TMED2 TMEM258 TNPO3 TOE1 TOMM20 TOMM40 TONSL TOP2A TOP3A TOPBP1 TP53RK TPI1 TPR TPT1 TPX2 TRAIP TRAPPC11 TRAPPC4 TRAPPC8 TRMT5 TRNT1 TRPM7 TRRAP TSEN2 TSEN34 TSEN54 TSFM TSG101 TSLIG3B TSR1 TTC1 TTC27 TTC4 TTF2 TTI1 TTI2 TTK TUBA1B TUBA1C TUBB TUBE1 TUBG1 TUBGCP2 TUBGCP3 TUBGCP4 TUBGCP6 TXN TXNL4A TXNRD1 U2AF2 U2SURP UBA2 UBA3 UBA52 UBAP1 UBE2I UBE2M UBE2N UBTF UFL1 UMPS UNC45A UNC50 UPF1 UPF2 UQCRB UQCRC1 UQCRC2 UQCRFS1 UQCRH UQCRQ URB1 URB2 URI1 UROD USP10 USP36 USP39 USP5 USP7 USP8 USPL1 UTP15 UTP18 UTP20 UTP23 UTP25 UTP3 UXS1 VARS1 VARS2 VCP VEZT VIRMA VMA12 VMA22 VPS13D VPS18 VPS25 VPS28 VPS37A VPS41 VPS51 VPS72 VRK1 WARS1 WBP11 WDHD1 WDR1 WDR12 WDR18 WDR24 WDR3 WDR33 WDR4 WDR43 WDR46 WDR5 WDR55 WDR70 WDR73 WDR74 WDR75 WDR77 WDR82 WEE1 WNK1 WTAP XAB2 XPO1 XPO5 XRCC3 XRCC5 XRCC6 XRN2 YAE1 YARS1 YARS2 YBX1 YEATS2 YEATS4 YJU2 YJU2B YTHDC1 YY1 ZBTB11 ZBTB17 ZBTB35 ZC3H18 ZC3H8 ZCCHC9 ZFC3H1 ZMAT5 ZMYND8 ZNF207 ZNF236 ZNF335 ZNF574 ZNF830 ZNG1E ZNHIT6 ZWINT

Column: 41467_2020_16399_MOESM7_ESM.xlsx-Protein-altering_GEMINI-Variant_Identifying_Information
Caption: GEMINI vulnerabilities (missense, insertion, and deletion variants) for potential allele-specific drug development (Supplementary Data **5**)  Supplementary Data 5
Genes (739): AAMP AARS1 AARS2 AATF ABCF1 ABHD11 ACIN1 ACTL6A ACTR8 ADAT3 ADRM1 AFG2B AHCTF1 AHCY ALDOA ALG1 ALG2 ANAPC1 ANAPC10 ANAPC11 ANAPC4 ANKLE2 ANKRD11 ANLN AP2M1 AP2S1 AQR ARCN1 ARIH1 ARL2 ATF4 ATL2 ATP5F1A ATP5F1B ATP5MF ATP6V1E1 ATP6V1F ATRIP AURKA AURKAIP1 AURKB BANP BCLAF1 BCS1L BDP1 BMS1 BORA BRAT1 BRD8 BUD13 BYSL C19orf53 C1D C1QBP CAMLG CCAR1 CCDC59 CCDC86 CCNA2 CCNH CCNK CCT3 CCT5 CCT6A CD2BP2 CDAN1 CDC27 CDC6 CDCA5 CDIPT CDK7 CDK9 CDT1 CEBPZ CENPC CENPE CENPN CENPT CENPW CEP192 CEP55 CEP85 CHAF1A CHAF1B CHD4 CHEK1 CHMP1A CHORDC1 CHTF8 CIAO3 CIAPIN1 CINP CLASRP CMPK1 CNOT1 COASY COG1 COG3 COG4 COPA COPE COPG1 COQ2 COQ4 COX11 COX15 COX17 CPSF4 CRLS1 CRNKL1 CSE1L CTU2 CUL3 CWC22 CWF19L2 CYC1 DAD1 DAP3 DARS1 DCLRE1B DCTN1 DCTN4 DDX11 DDX18 DDX19A DDX20 DDX21 DDX23 DDX24 DDX27 DDX49 DDX51 DDX52 DDX54 DDX55 DDX59 DHDDS DHODH DHPS DHX16 DHX33 DHX36 DHX37 DIDO1 DIS3 DNAJA3 DNAJC11 DNAJC17 DNLZ DNM1L DNTTIP2 DONSON DPAGT1 DPH1 DR1 DTL DTYMK DYNC1H1 DYNLRB1 E4F1 EARS2 EBNA1BP2 ECD EEF1B2 EEF2 EIF1AD EIF2B3 EIF2B4 EIF2B5 EIF2S1 EIF3B EIF3D EIF3F EIF3H EIF3L EIF4A1 EIF4B EIF4G1 ELAC2 ELP1 ELP2 ELP5 EMC1 EPRS1 ESF1 ESPL1 ESS2 EXOC3 EXOC7 EXOSC10 EXOSC3 EXOSC5 EXOSC6 EXOSC7 EXOSC8 EXOSC9 FAM32A FARSA FARSB FASTKD5 FBXO5 FDPS FDXR FNBP4 FTSJ3 GAK GBF1 GEMIN4 GEMIN5 GEMIN6 GFM1 GINS1 GINS3 GLE1 GLRX3 GLRX5 GMPPB GNL2 GNL3 GPN1 GPN2 GRSF1 GRWD1 GSPT1 GTF2E1 GTF2H3 GTF2H4 GTF3A GTF3C1 GTF3C4 GTF3C5 GTF3C6 GTPBP4 GUK1 HAUS3 HAUS5 HAUS8 HEATR1 HECTD1 HGS HINFP HJURP HMGCR HSF1 HSPA14 HSPD1 HUS1 HYOU1 IARS1 IARS2 IK IMP4 INCENP INO80 INTS1 INTS8 ISCU ISG20L2 KANSL1 KANSL2 KANSL3 KARS1 KAT8 KATNB1 KCTD10 KIF18A KIF18B KIF20A KIF23 KRI1 KRR1 KTI12 LAMTOR4 LARS1 LARS2 LENG8 LETM1 LONP1 LRPPRC LRR1 LSG1 LYRM4 MAK16 MASTL MBTPS1 MCM2 MCM3 MCM3AP MCM4 MCM5 MCM7 MCMBP MDN1 MED1 MED17 MED19 MED21 MED4 MEPCE METTL1 METTL14 METTL17 METTL3 MIPEP MIS18BP1 MMS19 MPHOSPH10 MRPL10 MRPL16 MRPL18 MRPL19 MRPL20 MRPL21 MRPL23 MRPL27 MRPL28 MRPL3 MRPL34 MRPL35 MRPL39 MRPL4 MRPL40 MRPL45 MRPL50 MRPL53 MRPL55 MRPL9 MRPS11 MRPS16 MRPS18B MRPS21 MRPS24 MRPS27 MRPS31 MRPS34 MRPS35 MRPS5 MRPS7 MSTO1 MTG2 MTPAP MVD MVK MYBBP1A MYBL2 NAA25 NACA NAE1 NAF1 NAPA NARS1 NAT10 NBAS NCAPD2 NCAPD3 NCAPG NCAPG2 NCAPH NCAPH2 NCBP1 NDC80 NDOR1 NDUFB7 NDUFS2 NDUFS8 NHLRC2 NLE1 NOB1 NOC2L NOC3L NOC4L NOL10 NOL11 NOL6 NOL8 NOL9 NOLC1 NOM1 NOP14 NOP16 NOP2 NOP56 NOP9 NOPCHAP1 NPAT NPIPA1 NPLOC4 NRDE2 NSL1 NSMCE1 NSMCE2 NSUN4 NUBP1 NUBP2 NUCLEOLIN NUDCD3 NUF2 NUP133 NUP153 NUP160 NUP205 NUP214 NUP43 NUP54 NUP85 NUP88 NUP93 NUP98 NVL OGDH OIP5 OPA1 ORC3 ORC4 OSGEP PABPC1 PAICS PAK1IP1 PAM16 PARS2 PAXBP1 PCF11 PCYT1A PDCD11 PELO PELP1 PES1 PFN1 PGD PHB2 PI4KA PKM PKMYT1 PLK4 PMPCA PMPCB PMVK PNN PNPT1 POLA2 POLD3 POLG2 POLR1A POLR1B POLR1C POLR1E POLR1H POLR2F POLR3B POLR3E POLR3H POLRMT POP1 POP4 PPA2 PPAT PPP1CA PPP1R15B PPP1R7 PPRC1 PRC1 PRDM10 PRIM1 PRKRIP1 PRPF38B PSMA6 PSMA7 PSMB1 PSMB3 PSMB4 PSMB5 PSMB6 PSMB7 PSMD13 PSMD2 PSMD3 PSMD6 PSMG4 PTCD3 PTMA PTPMT1 PTPN23 PWP1 PWP2 QRSL1 RABGGTA RAD17 RAD51 RAE1 RAN RARS1 RARS2 RBBP4 RBBP6 RBBP8 RBM19 RBM22 RBM28 RBM39 REV3L RFC2 RFT1 RGP1 RICTOR RINT1 RIOK1 RIOK2 RNASEH2C RNF168 RNGTT RNMT RPA1 RPAIN RPAP1 RPF1 RPL13 RPL14 RPL19 RPL23A RPL24 RPL3 RPL7A RPL8 RPLP0 RPN2 RPP30 RPP40 RPS13 RPS14 RPS2 RPS20 RPS23 RPS24 RPS27 RPS6 RPSA RPTOR RPUSD4 RRM2 RRN3 RRP1 RRP12 RRP15 RRP7A RRS1 RTF2 RTTN RUMY2 RUVBL1 RUVBL2 SACM1L SAMM50 SART1 SART3 SASS6 SBNO1 SCAP SCD SCFD1 SDAD1 SEC16A SEC63 SEH1L SENP6 SEPSECS SETD1A SF3A2 SF3B2 SFSWAP SHQ1 SKA1 SKA3 SLBP SLC25A26 SLC35B1 SLC39A7 SLC7A6OS SMC4 SMC5 SMC6 SMG1 SMG6 SMG7 SNAPC1 SNAPC2 SNAPC3 SNAPC4 SNF8 SNRNP48 SNRPC SNUPN SNW1 SOD2 SON SPC24 SPDL1 SPRTN SPTLC1 SRBD1 SRFBP1 SRP14 SRP72 SRPRB SRRM1 SRRM2 SRRT STIL SUGP1 SUPT16H SUPV3L1 SURF6 SYF2 SYMPK TACC3 TADA2A TAF1B TAF1C TAF1D TAF2 TAF8 TAMM41 TANGO6 TARS2 TBCC TBCD TBL3 TBP TCERG1 TELO2 TEN1 TFAM TFRC TGS1 THG1L THOC1 THOC5 TIMELESS TIMM44 TMA16 TNPO3 TOE1 TOMM40 TONSL TOP2A TOP3A TOPBP1 TP53RK TPR TRAPPC11 TRAPPC4 TRAPPC8 TRNT1 TRPM7 TSEN2 TSEN54 TSFM TSLIG3B TSR1 TTC1 TTC27 TTF2 TTI1 TTI2 TTK TUBA1C TUBGCP2 TUBGCP5 TUBGCP6 TXNRD1 U2SURP UBA2 UBAP1 UBE2I UBE2M UMPS UNC45A UPF2 UQCRB UQCRC1 UQCRC2 UQCRFS1 UQCRH URB1 URB2 URI1 USP10 USP36 USP39 USP8 USPL1 UTP20 UTP23 UTP25 UTP3 VARS1 VARS2 VEZT VIRMA VMA12 VPS13D VPS18 VPS28 VPS37A VPS41 WARS1 WDHD1 WDR1 WDR12 WDR18 WDR24 WDR3 WDR33 WDR4 WDR46 WDR55 WDR73 WEE1 WNK1 XPO5 XRCC3 YAE1 YARS2 YBX1 YEATS2 YJU2B YTHDC1 YY1 ZBTB11 ZBTB35 ZCCHC9 ZFC3H1 ZMYND8 ZNF207 ZNF236 ZNF335 ZNF574 ZNF830 ZNHIT6 ZWINT

Column: 41467_2020_16399_MOESM7_ESM.xlsx-Protein-altering_GEMINI-Unnamed_23
Caption: GEMINI vulnerabilities (missense, insertion, and deletion variants) for potential allele-specific drug development (Supplementary Data **5**)  Supplementary Data 5
Genes (733): AAMP AARS1 AARS2 ABCF1 ABHD11 ACIN1 ACTL6A ACTR8 ADAT3 ADRM1 AFG2B AHCTF1 AHCY ALDOA ALG1 ALG2 ANAPC1 ANAPC10 ANAPC11 ANAPC4 ANKLE2 ANKRD11 ANLN AP2M1 AP2S1 AQR ARCN1 ARIH1 ARL2 ATF4 ATL2 ATP5F1A ATP5F1B ATP5MF ATP6V1E1 ATP6V1F ATRIP AURKA AURKAIP1 AURKB BANP BCLAF1 BCS1L BDP1 BMS1 BORA BRAT1 BRD8 BUD13 BYSL C19orf53 C1D C1QBP CAMLG CCAR1 CCDC59 CCDC86 CCNA2 CCNH CCNK CCT3 CCT5 CCT6A CD2BP2 CDAN1 CDC27 CDC6 CDCA5 CDIPT CDK7 CDK9 CDT1 CEBPZ CENPC CENPE CENPN CENPT CENPW CEP192 CEP55 CEP85 CHAF1A CHAF1B CHD4 CHEK1 CHMP1A CHORDC1 CHTF8 CIAO3 CIAPIN1 CINP CLASRP CMPK1 CNOT1 COASY COG1 COG3 COG4 COPA COPE COPG1 COQ2 COQ4 COX11 COX15 COX17 CPSF4 CRLS1 CRNKL1 CSE1L CTU2 CUL3 CWC22 CWF19L2 CYC1 DAD1 DAP3 DARS1 DCLRE1B DCTN1 DCTN4 DDX11 DDX18 DDX19A DDX20 DDX21 DDX23 DDX24 DDX27 DDX49 DDX51 DDX54 DDX55 DDX59 DHDDS DHODH DHPS DHX16 DHX33 DHX36 DHX37 DIDO1 DIS3 DNAJA3 DNAJC11 DNAJC17 DNLZ DNM1L DNTTIP2 DONSON DPAGT1 DPH1 DR1 DTL DTYMK DYNC1H1 DYNLRB1 E4F1 EARS2 EBNA1BP2 ECD EEF1B2 EEF2 EIF1AD EIF2B3 EIF2B4 EIF2B5 EIF2S1 EIF3B EIF3D EIF3F EIF3H EIF3L EIF4A1 EIF4B EIF4G1 ELAC2 ELP1 ELP2 ELP5 EMC1 EPRS1 ESF1 ESPL1 ESS2 EXOC3 EXOC7 EXOSC10 EXOSC3 EXOSC5 EXOSC6 EXOSC7 EXOSC8 EXOSC9 FAM32A FARSA FARSB FASTKD5 FBXO5 FDPS FDXR FNBP4 FTSJ3 GAK GARS1 GBF1 GEMIN4 GEMIN5 GEMIN6 GFM1 GINS1 GINS3 GLE1 GLRX3 GLRX5 GMPPB GNL2 GNL3 GPN1 GPN2 GRSF1 GRWD1 GSPT1 GTF2E1 GTF2H3 GTF2H4 GTF3A GTF3C1 GTF3C4 GTF3C5 GTF3C6 GTPBP4 GUK1 HAUS3 HAUS5 HAUS8 HEATR1 HECTD1 HGS HINFP HJURP HMGCR HSF1 HSPA14 HSPD1 HUS1 HYOU1 IARS1 IARS2 IK IMP4 INCENP INO80 INTS1 INTS8 ISCU ISG20L2 KANSL1 KANSL2 KANSL3 KARS1 KAT8 KATNB1 KCTD10 KIF18A KIF18B KIF20A KIF23 KRI1 KRR1 KTI12 LAMTOR4 LARS1 LARS2 LENG8 LETM1 LONP1 LRPPRC LRR1 LSG1 LYRM4 MAK16 MASTL MBTPS1 MCM2 MCM3 MCM3AP MCM4 MCM5 MCM7 MCMBP MDN1 MED1 MED17 MED19 MED21 MED4 MEPCE METTL1 METTL14 METTL17 METTL3 MIPEP MIS18BP1 MMS19 MPHOSPH10 MRPL10 MRPL16 MRPL18 MRPL19 MRPL20 MRPL21 MRPL23 MRPL27 MRPL28 MRPL3 MRPL34 MRPL35 MRPL39 MRPL4 MRPL40 MRPL50 MRPL53 MRPL55 MRPL9 MRPS11 MRPS16 MRPS18B MRPS24 MRPS27 MRPS31 MRPS34 MRPS35 MRPS5 MRPS7 MSTO1 MTG2 MTPAP MVD MVK MYBBP1A MYBL2 NAA25 NACA NAE1 NAF1 NAPA NARS1 NAT10 NBAS NCAPD2 NCAPD3 NCAPG NCAPG2 NCAPH NCAPH2 NCBP1 NDC80 NDOR1 NDUFB7 NDUFS2 NDUFS8 NHLRC2 NLE1 NOB1 NOC2L NOC3L NOC4L NOL10 NOL11 NOL6 NOL8 NOL9 NOLC1 NOM1 NOP14 NOP16 NOP2 NOP56 NOP9 NOPCHAP1 NPAT NPIPA1 NPLOC4 NRDE2 NSL1 NSMCE1 NSMCE2 NSUN4 NUBP1 NUBP2 NUCLEOLIN NUDCD3 NUF2 NUP133 NUP153 NUP160 NUP205 NUP214 NUP43 NUP54 NUP85 NUP88 NUP93 NUP98 NVL OGDH OIP5 OPA1 ORC3 ORC4 OSGEP PABPC1 PAICS PAK1IP1 PAM16 PARS2 PAXBP1 PCF11 PCYT1A PDCD11 PELO PELP1 PES1 PFN1 PGD PHB2 PI4KA PKM PKMYT1 PLK4 PMPCA PMPCB PMVK PNN PNPT1 POLA2 POLD3 POLG2 POLR1A POLR1B POLR1C POLR1E POLR1H POLR2F POLR3B POLR3E POLR3H POLRMT POP1 POP4 PPA2 PPAT PPP1CA PPP1R15B PPP1R7 PPRC1 PRC1 PRDM10 PRIM1 PRKRIP1 PRPF38B PSMA6 PSMA7 PSMB1 PSMB4 PSMB5 PSMB6 PSMB7 PSMD13 PSMD2 PSMD3 PSMD6 PSMG4 PTCD3 PTMA PTPMT1 PTPN23 PWP1 PWP2 QARS1 QRSL1 RABGGTA RAD17 RAD51 RAE1 RAN RARS1 RARS2 RBBP4 RBBP6 RBBP8 RBM19 RBM22 RBM28 RBM39 REV3L RFC2 RFT1 RGP1 RICTOR RINT1 RIOK1 RIOK2 RNASEH2C RNF168 RNGTT RNMT RPA1 RPAIN RPAP1 RPF1 RPL13 RPL14 RPL19 RPL23A RPL24 RPL3 RPL7A RPL8 RPLP0 RPN2 RPP30 RPP40 RPS13 RPS14 RPS2 RPS20 RPS23 RPS24 RPS27 RPS6 RPSA RPTOR RPUSD4 RRM2 RRN3 RRP1 RRP12 RRP15 RRP7A RRS1 RTF2 RTTN RUMY2 RUVBL1 RUVBL2 SACM1L SAMM50 SART1 SART3 SASS6 SBNO1 SCAP SCD SCFD1 SDAD1 SEC16A SEC63 SEH1L SENP6 SEPSECS SETD1A SF3A2 SF3B2 SFSWAP SHQ1 SKA1 SKA3 SLBP SLC25A26 SLC35B1 SLC39A7 SLC7A6OS SMC4 SMC5 SMC6 SMG1 SMG6 SMG7 SNAPC1 SNAPC2 SNAPC3 SNAPC4 SNF8 SNRNP48 SNRPC SNUPN SNW1 SON SPC24 SPDL1 SPRTN SPTLC1 SRBD1 SRFBP1 SRP14 SRP72 SRPRB SRRM1 SRRM2 SRRT STIL SUGP1 SUPT16H SUPV3L1 SURF6 SYF2 SYMPK TACC3 TAF1B TAF1C TAF1D TAF2 TAF8 TAMM41 TANGO6 TARS2 TBCC TBCD TBL3 TBP TCERG1 TELO2 TEN1 TFAM TFRC TGS1 THG1L THOC1 THOC5 TIMELESS TIMM44 TMA16 TNPO3 TOE1 TOMM40 TONSL TOP2A TOP3A TOPBP1 TP53RK TPR TRAPPC11 TRAPPC4 TRAPPC8 TRNT1 TRPM7 TSEN2 TSEN54 TSFM TSLIG3B TSR1 TTC1 TTC27 TTF2 TTI1 TTI2 TTK TUBA1C TUBGCP2 TUBGCP6 TXNRD1 U2SURP UBA2 UBAP1 UBE2I UBE2M UMPS UNC45A UPF2 UQCRB UQCRC1 UQCRC2 UQCRFS1 UQCRH URB1 URB2 URI1 USP10 USP36 USP39 USP8 USPL1 UTP20 UTP23 UTP25 UTP3 VARS1 VARS2 VEZT VIRMA VMA12 VPS13D VPS18 VPS28 VPS37A VPS41 WARS1 WDHD1 WDR1 WDR12 WDR18 WDR24 WDR3 WDR33 WDR4 WDR46 WDR55 WDR73 WEE1 WNK1 XPO5 XRCC3 YAE1 YARS2 YBX1 YEATS2 YJU2B YTHDC1 YY1 ZBTB11 ZBTB35 ZCCHC9 ZFC3H1 ZMYND8 ZNF207 ZNF236 ZNF335 ZNF574 ZNF830 ZNHIT6 ZWINT
